Paper: PMC5995236
Gene lists read by software from the paper's tables and supplementary files (Rummagene). Names were converted to human gene symbols, whatever the organism studied; row order is not kept.

Column: oncotarget-09-26195.nxml--Other_mutations
Genes (5): KRAS MET CTNNB1 PIK3CA FGFR1
